Paper: PMC10559743 (part 2 of 2)
Gene lists read by software from the paper's tables and supplementary files (Rummagene). Names were converted to human gene symbols, whatever the organism studied; row order is not kept.

Column: mmc3.xlsx-undeduplicated-Symbol
Caption: Multimedia component 3
Genes (1079): HSD17B1 BCL2L1 TGM1 PTGIR PSMB8 LDHB CYP27A1 SLC18A3 GRIN1 PDE4B FADS1 CA14 PDGFRA FABP5 HTR1B MT-ND4 GRB2 COMT ADH1B ABCC1 CSNK1A1 SIRT1 AKR1B1 CYP24A1 DGAT1 ITGB7 HIPK1 FKBP1A SLC22A12 CSNK2A1 MAP3K12 FDPS FUT7 FYN LGALS8 GPR119 ACLY NR4A2 ERG CHRNB3 GYS1 AKT3 MAP3K10 EPHB2 KCNA5 PCSK7 TBXAS1 TK1 ACACA ENPEP EPHA1 AGPAT2 LTA4H ADRA1D GRK5 ZAP70 OXER1 CXCR3 HTR7 ITGA4 GABRA5 SCARB1 PLD1 AMPD1 LGALS4 PARP2 PGF QDPR BMX VEGFA CHRNB4 JAK3 MDM2 TRAP1 RARG GSTA1 HDAC4 OXTR PPM1B CYP19A1 G6PD UTS2R CASP2 ADORA3 FFAR1 CTSS PRKCB SGPL1 S1PR1 KDM5C TTK RPS6KA4 TAAR1 BCL2 PDE4D ADAM17 DAO PON1 ALOX5 PIM3 GABRA6 ADORA1 ODC1 RPS6KA5 MMP1 PTGS1 CCR5 TRPM8 OGFRL1 MYLK CASP7 YWHAG KCNQ1 GABBR1 MLX BACE1 SCD ADORA2B CAMKK2 PDK1 CYP11B1 ACACB LGALS1 CA6 REN SAE1 GHRHR P2RY1 XDH SQLE AXL PDE3A KCNB1 PGGT1B SF3B3 DRD3 HSP90AB1 CAMK2D PBK ATP4A KCNMA1 IL6 LDHA PTGES HRH4 NMT1 GRM3 OGA LAP3 TP53 ADAMTS4 CTRB1 THRB TNF SLC1A1 PDE3B CTSK MAP3K5 STK33 SRD5A1 ALB TREH PGR GAK SLC28A3 EZR TGM2 SLC8A1 NOX4 AKR1C4 MST1R F2 GCG NPY2R HDAC1 DAPK2 BMP1 GPR142 MERTK PFKFB3 ME2 ASAH1 AHR IGFBP3 PORCN HSD11B2 PDE6D RTN4R MMP13 KCNK3 PTK6 EPHX2 ACP1 PDE1C CPB1 CTSL GRK1 PRKCG TNK2 AKR1C3 PTPN1 EP300 XPNPEP2 APEX1 FLT1 ST6GAL1 BRD4 KYNU PTPRA RPS6KA3 MMP14 TREM1 TYK2 CASP1 ADK HSD17B2 L3MBTL1 MAP3K9 CHUK ICMT MAOB ATP2A1 HRAS PKN1 HSP90B1 STK17A GLUL HTR1A ADAM10 HIF1A LCK WNT3A PRMT1 SYK HCK HDAC11 SCN9A AURKC OPRM1 GRIN2B CCNE2 CHRNG HTR2C HDAC6 FGF2 ADRA2C ADRB1 CHEK2 LIMK2 CDC25A TLR9 SLC47A1 HPSE LYN AMY1A KCNH2 PLK4 GRM5 PIK3R1 PDE4A QTRT1 PRKCI HSD17B3 PTGS2 CDK7 CNR2 NEK1 GRM2 PIM1 CAPNS1 GAPDH CHRND HTR1D KCNK2 FTO CDK16 CTSC DNM1 AMY2A ADRA2B CCNA2 GABRA4 IDH1 MGAM ITGAL CXCR2 SLC22A6 CA3 NR1H4 FGR CTSH RARA CHRM5 CHRNA3 GSR PTGES2 KLK3 IMPDH1 CLK4 POLA1 CCKAR HPGD CCND1 TTR AMY1B RPS6KA1 CDK2 GSK3A GC PLAU PTGFR CENPE KCNE1 KMO SRD5A2 PLD2 EPHA4 CES2 NFKB1 AR PDE10A MET FGFR4 JAK2 NCSTN ADRA2A L3MBTL3 PPP2R5A GSTP1 EPAS1 CCNH SLC6A15 HMOX1 SLC37A4 FDFT1 MTNR1B ADRB2 EPHA7 FABP4 CSK PIK3C2B LGALS3 PDE9A MPO NPY1R STS CCNC PREP ECE1 SLC22A2 SPHK2 CA13 FGFR3 HTR6 PRKCE GRIA2 PTPRS F9 ATIC AKR1A1 ALDH1A1 NQO2 MC1R MC3R CDK5 DRD1 SLC16A1 KIT HSD17B14 SI CDK9 ADAMTS5 HDAC10 PARP4 PDE7A GRK2 MAP4K4 BAZ2B HRH3 ABAT PPP2CA NPM1 BTK PLEC ACE CDC7 DRD5 TRPA1 ELANE SLC6A2 KCNJ11 GRIK1 F3 ASF1A CYP11B2 CACNA1B DYRK1B BDKRB1 MKNK2 MMP2 HSPA5 PRKDC TNKS2 PAOX SIRT3 PTPRF CTSE ALPG BAD CASP6 GRM8 HDAC9 RASGRP3 UGT2B7 EPHA2 VCP MAPK8 F10 RIOK2 ESRRG CA1 CHRM4 PGC MDM4 PIK3CA MAP3K11 PPP1CC MAP3K14 WEE1 PRSS1 RPS6KA2 NAAA PTK2B ADRA1B NQO1 FABP3 HRH2 MMP15 BRD2 HIPK2 HNF4A PIM2 PYGM GAA TNNI3 CHRNA2 PRMT8 BAZ2A CTRC CCNB2 AMPD3 PRF1 MTOR RORB CRHR1 ATP12A CCKBR TEK IGFBP5 INCENP SOAT1 TOP1 AKR1C1 TYR EDNRA KCNA3 XPNPEP1 GABBR2 ACHE PLA2G4A CSNK1E DAPK3 NR1I3 GPR84 KDM1A PRKCH CMA1 PRMT6 GCKR AGTR2 RET HDAC8 PLA2G10 MAPK11 DUSP3 OPRK1 SLC2A1 PRKACA CFTR MAPK10 IGFBP4 HDAC7 PDE8B SPARC TNNI3K BRAF CHRNA6 EPHB3 F12 SCN4A CBR1 TDP1 GLRA2 BRD9 FABP2 CSF1R GFPT1 F2R MAP3K19 PDPK1 RXRG OPRD1 SELP HCN1 PLAT HIPK3 MMP7 TXK GRM7 TLR4 HMGCR VAV1 SLC33A1 MMP10 TRPV4 IGFBP2 AKT2 SLC29A1 SMO PDCD4 TUBB3 CHRNA7 CLK3 PRKCZ PARP1 MAG CHRNA1 SLC6A9 MC5R COQ8B SLC5A1 MAP2K1 MAP3K20 DPP8 AKR1B10 MRGPRX1 CHRM2 ABL1 EBP TSPO NPY5R ABCB11 SLC10A2 NOS3 CYP2D6 LCN2 TNNT2 CAPN2 ANPEP FLT4 JUN PSEN1 ALOX5AP EGFR PLK1 PPARD PARP3 IGFBP1 CREBBP HCN4 EGLN1 NPBWR1 CSNK2A2 BCL2A1 TGFBR1 CCND2 KDR CHRNA5 AURKA GSK3B HCRTR1 TGFBR2 GPR139 VDR TRPV3 H1-0 NR1H2 HRH1 OTC EIF2AK2 ATP4B LTB4R PIP4K2C PRKCD ALPL FCAR AKT1 S1PR5 PSENEN ROCK2 ARG1 LIMK1 SREBF2 RPS6KB1 TERT HCRTR2 MAPK12 HTR3A DAGLB NOS1 MT-CO2 HTR1F AKR1C2 RARB ERN1 CAMK2B PEPD SGK1 RBP4 PRDX5 KDM4C FUT4 CDK17 QPCT S1PR3 ENPP2 FASN GRIN2A SNCA S1PR4 GNRHR CTSA PGK1 SLC9A1 PTGER4 UBA2 CCNB3 CCR2 PSMB5 HSP90AA1 RXRA MKNK1 KLK5 TH AVPR1A ABCG2 HTR2A ESR1 CA2 LGALS9 CYP1A2 EZH2 CCR1 EPHB1 RIPK3 IKBKE HSD3B1 SLC5A2 TYRO3 NAMPT CCNB1 ORAI1 DNMT1 KDM4E MMP26 ICAM1 MAPK14 PTPN2 ADORA2A FAAH ICAM2 MTAP CPB2 IARS1 PPARA MAP3K1 MMP12 HTR2B SHH FFAR4 HTR3B PIK3CD DYRK3 CXCR1 F2RL3 AURKB CD38 CHRNB2 TRPV1 THRA BIRC2 FUCA1 FOLH1 CHRM1 CAPN1 POLR1A TYMS FGFR2 PDE5A ATP1A1 PDE4C OPRL1 INSR ITGB2 FCER2 ADCY1 PRMT3 STK16 PSEN2 CCND3 FNTA ADRB3 CASP8 F7 CDK3 CDC25B FGF1 SSTR4 BIRC3 FPR2 PAK1 TTL CDC42BPA MGAT2 MAPKAPK2 DHCR7 CDK6 XIAP PIK3CG BMP2 MB MCHR1 GCGR EIF2AK3 LIPE METAP2 MC4R CA9 PSMB9 TACR2 TK2 IMPDH2 CYP1B1 UGCG CD81 LNPEP BLK IGFBP6 GRIK3 RNPEP MELK DYRK1A GRM1 IL2 MAPK1 ACVRL1 TAS2R31 CFD BACE2 NEK6 PDGFRB CYP51A1 ESRRA RAMP1 NR3C1 C3AR1 LSS PTPRC HDAC3 CTSB CTSG HDAC5 ADA PTPRCAP EPHA8 DDX6 ST3GAL3 CYP3A4 PLA2G2A PLA2G2C GABRA1 KDM2A LIPA CSNK1G1 FGFR1 MAPK15 PTGER3 ALOX12 TNKS KLK2 CDK18 ADRA1A NR1H3 CCR3 ADH1C ITGB3 CSNK1D RELA NR0B2 EPHX1 PIK3CB CA12 GPR35 SCN5A GABRA3 PI4KB PIK3C2G NTRK3 CACNA2D1 ABCB1 GRK3 PTGER1 TAP1 PIK3C2A NUAK1 CTSV PRCP MLYCD IGF1R HGF ATAD2 NLK SCN2A TYMP PNP HSD11B1 ERBB2 PDE6C GRIA4 SIGMAR1 HDAC2 PGA5 APH1A MMP3 ADH1A PAK2 MPG BCHE SLC6A5 CLK1 KISS1R PIK3C3 EPHA3 GABRG2 NR1I2 CHRNA4 POLK TBXA2R CCNE1 DDX39B C5AR1 DPP4 PTGDR2 HTR5A ALDH2 SLC6A4 MCL1 GABRB2 EPHA6 ANG AVPR1B HK1 MAP3K8 CASP3 ALK CYP17A1 SLC28A2 PPP5C IRAK4 NEK2 PITRM1 CTSD RIPK2 DAPK1 DAGLA GBA2 MMP9 CALM1 CA5A DHODH SHBG AMPD2 RORA SLC5A11 ITK CASR PPID CYP26B1 GRK6 EPHA5 CDK1 SLC6A3 CDK4 STK17B GABRB3 TRHR CYP2C19 ILK PTP4A3 METAP1 GLI2 CFB MTNR1A ABCC9 MAOA IDO1 LGALS7 SIRT2 HCAR2 SLC5A4 PTPN11 CES1 GLRA1 PDE2A HPGDS MAPT PTPN6 NEU2 CA7 P2RX3 KDM4A LDLR SCN10A EPHB4 PLK2 CETP PRKCA SOAT2 PPP1CA GLO1 DRD4 PTGDR EEF2K POLB PSMB2 PAK3 AGTR1 ADCY5 HK2 PPARG KIF11 BRPF1 PYGL CYP26A1 AOC3 CCNT1 SLC6A1 CISD1 FAP FNTB ALOX15 NTRK1 SERPINE1 P2RY12 MAPK3 KCNJ1 FABP1 TBK1 TACR1 SULT2A1 GUSB AMY1C HTR4 P2RX7 SORD DYRK2 GABRA2 PDE6A MME ESRRB PLG CDC25C RXRB PTPN13 TARS1 GPR55 TACR3 RORC CLK2 STAT3 PLA2G5 PRKCQ IL6ST YES1 PDE1B NR3C2 ESR2 ADH4 CCNA1 MIF NOS2 MMP8 GBA1 PTAFR RAF1 LRRK2 JAK1 ITGA2B CYP2C9 CYP1A1 NCOR2 MAPK7 NPC1L1 CASP9 PLAA IKBKB CA4 ROS1 CAMK2G PAK4 CECR2 PLA2G1B GLI1 CCR4 ROCK1 BRD3 GCK NTRK2 PABPC1 SRC DPP7 TNNC1 CA5B UPP1 MMP16 PNMT PGD GRIK2 GPBAR1 APOA2 PTK2 PLA2G7 SLC13A5 EDNRB PDE11A CHIA PTGER2 ACKR3 NOTUM CACNA2D2 FLT3 CHEK1 NLRP3 ANXA5 APP SERPINA6 CALCRL GRM6 MUSK STAT1 CDK5R1 CHRNB1 HSPA8 CHRM3 DRD2 MANBA EIF4A1 ALDH3A1 GRIK5 WNK2 PPIA CNR1 CDK8 TOP2A GHSR PTPA AVPR2 HSD17B7 GRIA1 BDKRB2 MAPK9 GRM4 KLK1 HSPA1A MGLL DPP9 DNPEP TUBB1 SLC5A7

Column: mmc3.xlsx-deduplicated-Symbol
Caption: Multimedia component 3
Genes (1080): GRM4 TGM2 CDK5 TRAP1 HRH2 CECR2 SCD PTPRF CASP6 ABCC1 HTR6 EPHX1 PRMT1 STK16 CLK1 DNPEP SLC5A11 KYNU ADORA2A CDK6 GRIN2A ESRRG TRHR CHRND GC MCHR1 GRM7 CFB WNK2 MKNK2 ST6GAL1 ADA ADH1A VCP HTR5A PAK3 PDE2A ANPEP HSD17B2 NMT1 CMA1 APOA2 MAP3K1 EPHB3 GABRA3 DRD1 SLC10A2 CHRNA4 OTC TSPO SLC22A6 LGALS3 HSD17B1 HDAC2 MMP9 BRD4 AGTR1 MAPK9 HDAC1 FGFR2 FCAR ADH4 IGFBP3 FUT7 TYMS PTPN11 ACACB BMP2 RXRG FFAR4 PRKCI SLC47A1 CA14 CASP3 CHIA PCSK7 IGF1R PIK3C2A CES1 TNF NPC1L1 CHRNA7 LGALS1 CSNK1A1 ADAM17 CLK2 TGM1 PRMT3 KDM1A SLC16A1 PSMB5 ICAM2 UGT2B7 SLC37A4 CSNK1D PDE9A PSMB9 CCR4 STK33 CA3 PIK3R1 PPIA DPP4 OXTR TDP1 FGFR4 NTRK2 PAK2 PLAT ROS1 CCNB1 HTR2C CBR1 EPHA3 HIPK1 WNT3A STAT3 MAP4K4 SLC13A5 PSMB2 HNF4A ADH1B PGC OPRK1 BCL2 NLRP3 DNMT1 CDC7 DRD2 CA12 ABL1 FLT4 GLO1 HTR3A INSR GSR SERPINA6 CACNA1B AKT3 RAF1 PDE1B PTGDR2 CA5A CD81 LAP3 PPP2R5A MGAT2 TAP1 MKNK1 TRPV1 CTSC MDM4 PTAFR TUBB1 KMO MIF EZH2 EIF4A1 AURKC NR3C2 GRIN1 PTPN13 BRPF1 MCL1 TNNI3K PLK1 MAP3K8 AKR1C2 METAP2 PYGL GLI1 QTRT1 PDE5A HDAC7 KLK3 SQLE DYRK1A ADORA1 NPBWR1 MAPT CD38 CTRB1 MMP15 FNTA ADCY1 HSD11B1 MST1R SIGMAR1 BMP1 KDM4A BLK MC4R MTNR1A ATP12A PTGER2 SLC6A2 TK2 LTA4H FOLH1 HSPA5 PDE10A CCNB2 TBXA2R CA4 LCN2 ACHE MMP7 APH1A GRB2 EPHB1 HSD17B14 PSEN2 CHRM2 NOS1 CCNH PRKCD HSP90AA1 FGFR3 RPS6KA1 GRIK3 PARP4 SLC28A3 CTSB SSTR4 CHEK1 FGF2 MAP3K12 HCRTR2 KLK2 HSD17B7 BRD9 AKT1 KCNMA1 CA2 PAOX KIF11 REN MYLK H1-0 EPHX2 GAA GABRA4 SLC22A2 EP300 HDAC3 L3MBTL3 SLC5A2 HCAR2 PPP5C AMY1B PTPRC CDK9 CTSD PRKCH ACVRL1 ALOX15 LIMK1 INCENP EPAS1 SOAT2 PRKCA POLA1 ACKR3 GPBAR1 CYP26A1 SCN9A PIP4K2C KDM4E CHRM4 GPR35 GRK6 CCR1 JAK1 DAPK1 SORD HDAC5 FASN DHCR7 ICAM1 PPARD MMP13 P2RY12 NQO2 TH P2RX7 PON1 SGK1 IGFBP5 MTOR MLYCD FUCA1 SLC5A1 TNKS PORCN ADRB1 IDO1 ESRRB PGF IARS1 DDX39B GUSB TTL CHRNA6 SGPL1 KCNK2 ADORA2B PDGFRA PARP2 PIK3CB HGF WEE1 PIM1 ABCC9 ICMT LDHA GSK3B GRM8 CDK18 FPR2 HCN4 PLA2G4A CDK7 UGCG CYP1A2 EBP PFKFB3 PPARA NOS3 NFKB1 KCNE1 CASP8 YWHAG CCR5 HPSE PIM2 CDK17 HMOX1 CDK1 SERPINE1 HTR1A PNMT CAMK2G PBK GBA2 FGR BACE2 ADAMTS5 GRIA2 ACP1 F7 NEK1 HPGDS CTSK GNRHR EZR IDH1 BRAF LIMK2 DPP7 GHSR HK2 DGAT1 MMP26 PRMT8 PIK3C3 RARA NR1I3 RASGRP3 BCL2A1 RIPK3 ANXA5 HRAS PYGM RXRA RARG FFAR1 UBA2 KDM5C FTO GAK SYK FAP CISD1 LCK IKBKB CDC25A ATP4B PLA2G1B FAAH IL2 CDK2 CCNE1 SLC33A1 HRH1 PARP3 MAP3K10 HSPA8 TACR1 PDE4B CCKAR NR1H4 PITRM1 CHRNB3 PTPRCAP ATP1A1 TACR3 ALDH3A1 RELA TLR4 HTR4 AKR1B1 SLC6A5 SLC28A2 TNNC1 CYP2C9 GRIA4 MAPK14 UPP1 PTGER4 ATAD2 ADORA3 CYP1B1 HTR1D STS MAPK8 RET SIRT1 GABRG2 GAPDH ALOX12 SOAT1 NLK PRKCE MAPK15 TP53 PAK4 QPCT KIT MME CYP24A1 CYP27A1 PPARG SHH RBP4 SIRT2 SLC29A1 EDNRA SLC22A12 HSP90AB1 AURKB HDAC8 MMP8 MMP14 BIRC3 ESR1 PSMB8 TLR9 HCN1 PIM3 MMP1 F2 CSNK1G1 GPR55 KCNA5 PTGER1 XPNPEP1 NTRK3 FKBP1A CTSA DAPK3 F9 LTB4R KCNK3 CACNA2D2 KLK5 MGAM CENPE CYP2D6 S1PR1 ADAM10 RNPEP CETP PRDX5 RAMP1 CTSG FNTB EDNRB DNM1 BRD2 MMP10 XPNPEP2 BAZ2B CAMKK2 AMPD1 ALOX5AP IL6 CCR2 JAK3 ITGB2 NAMPT GRM6 PDE6A JUN MPO SCN5A PGGT1B HIPK3 PRKCG FGFR1 ROCK2 ADRA2B GRIK1 SHBG PSEN1 CA6 CHRNA3 F10 SLC6A4 TYR SLC2A1 PLEC FGF1 KCNJ11 DDX6 EPHA8 G6PD MDM2 PLG LNPEP HDAC10 MAPK7 FLT1 APH1B ODC1 CCNA1 CACNA2D1 PIK3CA RORC ECE1 PGA5 EIF2AK3 SRD5A2 ALDH2 EPHA4 CASP2 EEF2K IGFBP6 NR1I2 GABRA2 MAP2K1 RXRB LGALS4 CYP19A1 CA7 AGTR2 ALK TTK ADRA1A CASP1 FABP3 TGFBR1 LYN EGLN1 TTR RIOK2 PLD2 C5AR1 ALPG DPP9 CHUK CYP1A1 LDHB GRM2 GRIK5 AMPD2 PLA2G2A ABAT APEX1 DYRK3 PDE3B CTSL TBK1 ST3GAL3 GYS1 SRC OGA PREP ADRB3 EPHB4 NR1H3 CHRNA1 BAZ2A L3MBTL1 PDPK1 CPB1 EPHA1 THRA CHRNB1 MC3R GPR84 C3AR1 HTR1F MMP16 PTGDR MPG COMT AXL PGK1 ITGB7 DAPK2 ANG AHR HRH4 HDAC4 BACE1 PLK2 STK17A SCN4A F2RL3 SLC8A1 CAPN1 PTGER3 MAP3K20 RPS6KA5 MAP3K19 YES1 SNCA BDKRB2 MAP3K9 GABRB3 RIPK2 GSTP1 MC5R DAGLA FCER2 ME2 CA9 MAPKAPK2 GCK PDE4C PDE4D SLC18A3 F2R PARP1 AURKA VAV1 CALCRL GPR119 SULT2A1 MGLL CDK4 IL6ST AOC3 PABPC1 MAP3K14 KDM4C KISS1R HTR7 RTN4R NPY5R CYP2C19 JAK2 GRIA1 GFPT1 ARG1 FUT4 PLAA CTSH ADRA1B SPHK2 HRH3 OGFRL1 ROCK1 CRHR1 PRKCB ESRRA EGFR PTGS2 MC1R FABP2 PLAU BRD3 ADH1C ITGA2B KCNH2 TRPA1 PTPN2 HDAC9 MLX PDGFRB ATP2A1 TERT ATP4A CXCR2 PRKCZ GABBR2 EPHA6 LIPA ADAMTS4 CASP7 XDH PLA2G2C CCNB3 CFTR PLA2G7 ENPEP ESR2 CDC25B PGR IGFBP2 PTK2 MAPK12 ALDH1A1 ATIC ABCG2 ABCB1 NCOR2 CHRM3 CHEK2 POLK AR NR4A2 GLI2 AKR1B10 SLC1A1 CYP11B2 PTPN6 ITGAL CHRNA2 DUSP3 SI CTSS RPS6KB1 GBA1 PIK3CG KLK1 TRPV4 CHRM1 TARS1 PTGIR BCHE PDE6D HDAC6 GLUL CCNT1 PLA2G10 S1PR5 TACR2 PIK3C2B CSF1R TAAR1 XIAP FDFT1 EPHB2 CLK3 CCND1 CHRNB2 CYP51A1 HPGD MT-ND4 MAOA ABCB11 ADK MELK SLC6A3 HSD3B1 SF3B3 NQO1 MANBA KCNB1 OPRD1 NAAA CDK16 TYMP CCND2 CYP17A1 GRK2 GSTA1 FABP1 ADRA2C CDC25C MB TNNT2 SMO CSNK2A2 GPR142 TK1 CSK CALM1 SRD5A1 TEK DYRK1B LRRK2 CSNK2A1 NOTUM ITGA4 AVPR1A FADS1 PLK4 SLC6A1 CHRM5 PDCD4 CASR CA1 GRIN2B SELP ACLY PAK1 ITK PRMT6 PDE7A NOX4 MAPK10 HSD17B3 FYN OPRL1 PKN1 TBXAS1 CREBBP PRKCQ PPP1CA GCGR DHODH GPR139 MTAP APP ADRA2A PPM1B CCNC PNP IGFBP1 NR0B2 CHRNA5 POLB PRKACA ACE NPM1 CCR3 BTK AMY1C ASF1A PDK1 CYP11B1 ERBB2 ELANE PDE4A PLA2G5 MUSK SAE1 ENPP2 CAMK2B AVPR2 ALB PTK6 CNR2 IMPDH1 NOS2 CHRNG DAGLB EPHA2 CES2 DRD3 TOP1 CDK3 PEPD IRAK4 HSP90B1 SREBF2 KCNJ1 MAPK11 SCN10A PTP4A3 MERTK GCKR FDPS TRPV3 AKT2 NTRK1 PTGES NPY2R OPRM1 HSPA1A PRSS1 RPS6KA2 MAG PDE1C ALPL DRD4 TREH GRK1 DYRK2 TNKS2 LGALS9 ITGB3 CTRC IMPDH2 KDM2A DPP8 GLRA1 GRM3 ADRA1D ACACA SCN2A TRPM8 RPS6KA3 AMPD3 GCG CSNK1E CAPN2 GRM1 AKR1A1 CAMK2D SLC5A7 CDK5R1 BMX AKR1C3 STAT1 NEK2 RARB IKBKE CDC42BPA PDE3A PRCP CCNE2 DRD5 ERG MAOB EIF2AK2 HIPK2 AKR1C4 SLC6A9 MRGPRX1 METAP1 GABRA5 PTGFR CA5B PTGES2 TGFBR2 NEK6 GABRA1 CHRNB4 PTPRS CTSE KCNQ1 GLRA2 ASAH1 NCSTN CAPNS1 CXCR3 PTPA HDAC11 HTR2A PTGS1 MAP3K11 TAS2R31 PDE8B CPB2 CFD CA13 HTR1B KDR S1PR3 ZAP70 LGALS8 MAPK1 HTR3B KCNA3 PDE6C GRM5 GRIK2 HK1 VEGFA PDE11A BCL2L1 PRKDC TNK2 CDK8 GABRB2 TOP2A STK17B PGD TYRO3 ORAI1 GABRA6 F12 LDLR MMP12 IGFBP4 CTSV FABP4 PIK3C2G NPY1R PPP1CC COQ8B HIF1A RPS6KA4 GABBR1 CYP26B1 MMP3 GRK5 AMY1A NR1H2 QDPR UTS2R TREM1 BAD HTR2B THRB BIRC2 CLK4 CCND3 PIK3CD HSD11B2 BDKRB1 FLT3 TUBB3 MET SLC6A15 ADRB2 RORB EPHA7 PTK2B OXER1 ADCY5 CXCR1 HMGCR LGALS7 SLC9A1 LSS F3 MTNR1B AVPR1B ERN1 SCARB1 MMP2 SLC5A4 PTPRA GHRHR MT-CO2 SPARC CASP9 AGPAT2 LIPE AKR1C1 TNNI3 PTPN1 AMY2A VDR CYP3A4 P2RX3 CNR1 TXK SIRT3 EPHA5 MAP3K5 P2RY1 ILK PSENEN CCKBR FABP5 PI4KB NEU2 PRF1 ALOX5 MAPK3 PLD1 PPP2CA CCNA2 NUAK1 GSK3A HCRTR1 PPID S1PR4 POLR1A HCK TYK2 GRK3 DAO RORA NR3C1
